Source: Rummagene, which extracts columns of genes from supplementary tables. Genes are given as human symbols even where the study used another organism, and not in the table's order.

Genes (10): FOXO1, PIK3C2A, SFRP1, SMAD3, SMAD4, SMAD7, STAT1, TLR2, TLR4, VDR
Column: fmicb-13-925386.nxml--Target_genes
Caption: studies of host- and schistosome-derived miRNAs in the pathogenicity of schistosomiasis are summarized in **Table 2**  Summary of miRNAs involved in the pathogenesis of schistosomiasisTβRISMAD7PPARγTLR2MAPK1, TβRI, TβRIISTAT1FOXO3aTLR4FOXO1TGF-β2SMAD3VDRSMAD4SFRP1SEMA4D, FZD4PROS1, FAM212B, CLMPTβRIIIPIK3C2A

Paper: PMC9218868
